Paper: PMC11771710
Source: Rummagene, which extracts columns of genes from supplementary tables. Genes are given as human symbols even where the study used another organism, and not in the table's order.

Column: FEB2-599-244.nxml-Table_1-Protein_factor
Genes (29): DHX9, INO80, BLM, AICDA, XRN2, RECQL5, TRDMT1, FANCM, ATRX, WRN, TREX1, DDX21, AQR, RTEL1, SETX, RAD52, ARID1A, FEN1, SMARCA4, SMN1, ADAR, DDX41, PARP1, DDX5, DNMT3B, SAMHD1, RAD51, DDX17, DDX1
